Paper: PMC6810714
Source: Rummagene, which extracts columns of genes from supplementary tables. Genes are given as human symbols even where the study used another organism, and not in the table's order.

Column: v1.xml-Table_3-Gene
Genes (8): CEACAM8 CRISP3 HLA-G TCN1 TCF12 BPI TAF6L RNASE3
